Paper: PMC11844049 (part 1 of 3)
Source: Rummagene, which extracts columns of genes from supplementary tables. Genes are given as human symbols even where the study used another organism, and not in the table's order.

Column: 40364_2025_744_MOESM2_ESM.xlsx-A_circRNA_information-Unnamed_4
Genes (2463): AAGAB AARS1 AASS AATF ABCA10 ABCA5 ABCC1 ABCC3 ABCC4 ABCD3 ABHD17B ABHD2 ABHD3 ABL2 ABLIM1 ABR ABTB1 ACACA ACACB ACADM ACAP2 ACBD6 ACER2 ACOT9 ACP6 ACSF3 ACSL3 ACSS1 ACTR3 ACTR6 ACVR1 ACVR1B ACVR2A ACYP2 ADAM22 ADAM32 ADAMTS17 ADAMTS6 ADAMTSL1 ADARB1 ADCY9 ADD3 ADGRA3 ADGRE5 ADGRL2 ADGRL3 ADIPOR2 ADK ADPGK AEBP2 AFAP1 AFDN AFF1 AFF2 AFF4 AFG2A AFG3L2 AFTPH AGAP1 AGGF1 AGK AGO2 AGPAT5 AGTPBP1 AHCTF1 AHI1 AKAP1 AKAP10 AKAP11 AKAP12 AKAP13 AKAP7 AKR1A1 AKT2 AKT3 ALAS1 ALG8 ALMS1 ALS2 AMBRA1 AMD1 AMFR AMOTL1 AMY2B ANK3 ANKAR ANKH ANKHD1 ANKHD1-EIF4EBP3 ANKIB1 ANKMY1 ANKRA2 ANKRD11 ANKRD12 ANKRD13C ANKRD17 ANKRD26 ANKRD27 ANKRD36 ANKRD36C ANKRD42 ANKRD46 ANKS1A ANKS4B ANKS6 ANO10 ANP32B ANP32E ANXA2 ANXA4 AP1G1 AP2A2 AP2B1 AP3B1 AP3D1 APAF1 APBB2 APLF APLP2 APOOL APP APPBP2 APPL1 ARAP2 ARCN1 AREL1 ARF4 ARFGAP2 ARFGAP3 ARFGEF1 ARFGEF2 ARFGEF3 ARHGAP10 ARHGAP12 ARHGAP17 ARHGAP26 ARHGAP32 ARHGAP35 ARHGAP5 ARHGAP6 ARHGEF10L ARHGEF12 ARHGEF19 ARHGEF28 ARHGEF7 ARHGEF9 ARID1A ARID1B ARID2 ARID4A ARID4B ARIH1 ARIH2 ARL1 ARL13B ARL8B ARMH3 ARPC1B ARPIN ARPIN-AP3S2 ARSL ASAP1 ASAP2 ASCC3 ASH1L ASH2L ASPH ASPHD1 ASXL1 ASXL2 ATAD1 ATAD2 ATAD2B ATF2 ATF6 ATF7IP ATF7IP2 ATG16L1 ATG2B ATG7 ATL2 ATM ATOSA ATP10B ATP11B ATP11C ATP13A3 ATP23 ATP2A2 ATP2B1 ATP2B4 ATP2C1 ATP5F1C ATP5PD ATP6V0A1 ATP6V1H ATP7A ATP8A1 ATP8B1 ATP9A ATP9B ATRNL1 ATRX ATXN1 ATXN10 ATXN2 ATXN7 AURKA AUTS2 AXIN1 AXL AZIN1 B3GALNT2 B3GLCT B4GALT6 BABAM1 BACE2 BACH1 BANP BARD1 BAZ1A BAZ1B BAZ2A BAZ2B BBS9 BBX BCAR3 BCAS3 BCL11B BCL2L14 BCLAF3 BDP1 BEND3 BFAR BICRA BICRAL BIRC2 BIRC6 BIVM BKGD BLMH BMP1 BMP2K BMPR2 BNC2 BNIP2 BNIP3L BPTF BRAF BRAP BRD1 BRD10 BRF1 BRIP1 BROX BRPF3 BRWD1 BRWD3 BTAF1 BTBD10 BTBD7 BUD23 C1GALT1 C1orf116 C1orf50 C2CD3 C2orf42 C3 C3orf52 C6orf136 C8orf76 CA13 CAAP1 CACNA1C CACTIN CACUL1 CAMK1D CAMK2D CAMK2G CAMKK2 CAMKMT CAMLG CAMSAP1 CAMSAP2 CAMTA1 CANX CAP1 CAPN15 CAPN7 CAPRIN1 CAPZA1 CARD6 CARF CARHSP1 CARM1 CARMIL1 CARNMT1 CASK CASP8AP2 CAST CATSPERB CBFA2T2 CBFB CBL CBLB CBLC CBR4 CBX7 CC2D2B CCAR1 CCDC102B CCDC125 CCDC126 CCDC134 CCDC14 CCDC146 CCDC149 CCDC180 CCDC40 CCDC47 CCDC66 CCDC7 CCDC88A CCDC9 CCDC90B CCDC91 CCHCR1 CCNB1 CCNT2 CCNY CCNYL1 CCSER1 CCSER2 CCT2 CCT3 CCZ1 CCZ1B CD163L1 CD2AP CD46 CD53 CD99 CD99L2 CDC123 CDC14A CDC14B CDC40 CDC42 CDC42BPA CDC42BPB CDC73 CDCA7 CDH1 CDH17 CDK13 CDK14 CDK17 CDK19 CDK5RAP2 CDK8 CDKAL1 CDKL1 CDKL4 CDKL5 CDR2 CDYL CDYL2 CENPS-CORT CEP112 CEP128 CEP162 CEP192 CEP20 CEP290 CEP295 CEP350 CEP43 CEP70 CEP85 CEP85L CEP89 CEP95 CEPT1 CERS6 CES2 CFAP44 CFDP1 CFLAR CFTR CGN CHD1 CHD1L CHD2 CHD6 CHD7 CHD8 CHD9 CHEK2 CHIC1 CHMP4A CHMP5 CHPT1 CHRM3 CHST12 CHST15 CHSY1 CIRBP CIZ1 CLASP1 CLASP2 CLEC16A CLEC2D CLIP1 CLIP2 CLIP4 CLK1 CLK3 CLN3 CLNS1A CLPX CLTA CMPK1 CMTM3 CNIH4 CNN2 CNOT1 CNOT10 CNOT11 CNOT2 CNOT6 CNOT6L CNPY3 CNST CNTLN CNTRL CNTROB COA1 COBLL1 COG1 COG2 COG3 COP1 COPA COPG1 COQ8B CORO1C COX10 COX5A CPEB3 CPEB4 CPLANE1 CPNE1 CPNE3 CPQ CPSF2 CPSF6 CPT1A CRAMP1 CRBN CRCP CREB3L1 CREB3L2 CREBBP CREBL2 CREBRF CRIM1 CRKL CRPPA CRY2 CSDE1 CSE1L CSF2RA CSF2RB CSGALNACT2 CSNK1G3 CSPP1 CSRNP2 CSTF3 CTBP1 CTBP2 CTC1 CTCF CTDP1 CTNNA1 CTNNB1 CTNNBIP1 CTPS2 CTSZ CUL2 CUL3 CUL5 CUX1 CWC27 CWF19L1 CWF19L2 CYLD CYP2J2 CYP2U1 CYSTM1 D2HGDH DAB1 DACH1 DAGLB DAP3 DBP DCAF17 DCAF5 DCAF6 DCLK2 DCP1A DCP2 DCTN6 DCUN1D4 DDI2 DDR1 DDX10 DDX17 DDX21 DDX3Y DDX6 DEF6 DEK DENND1A DENND1B DENND2A DENND3 DENND4A DENND4C DENND5B DEPDC5 DFFA DGKD DGKE DHDDS DHRS3 DHTKD1 DHX16 DHX33 DHX34 DHX35 DIAPH1 DIDO1 DIP2C DIPK2A DIS3L2 DKC1 DLAT DLG1 DLG5 DMBT1 DMC1 DMXL1 DMXL2 DNA2 DNAAF11 DNAAF5 DNAH14 DNAI4 DNAJB12 DNAJC1 DNAJC11 DNAJC2 DNAJC3 DNAJC5 DNAJC6 DNM1L DNM2 DNMT1 DNTTIP2 DOCK1 DOCK11 DOCK5 DOCK6 DOCK7 DOP1B DOT1L DPY19L1 DRAM1 DRC8 DROSHA DTNBP1 DTWD2 DUS2 DUSP16 DYM DYNC1H1 DYNC1LI1 DYNC1LI2 DYNC2I1 DYNC2LI1 DYRK1A EAF2 ECE1 ECPAS ECSIT EDC3 EDEM3 EDIL3 EEA1 EEF1AKMT1 EEF2K EEFSEC EFCAB13 EFL1 EFR3A EGLN3 EHBP1 EHMT1 EIF3A EIF3D EIF3E EIF3H EIF3J EIF3M EIF4E3 EIF4ENIF1 EIF4G3 EIF5 ELF1 ELF2 ELK4 ELMOD3 ELOA ELP2 ELP3 EMB EMC2 EMILIN2 EML4 EMSY ENC1 ENGASE ENOPH1 EP300 EPB41 EPB41L2 EPB41L4B EPB41L5 EPCAM EPHB2 EPHB4 EPHX2 EPN2 EPRS1 EPS15 EPS8 EPSTI1 ERBB2 ERBB3 ERBIN ERC1 ERCC4 ERCC5 ERCC6 ERCC6L2 ERGIC1 ERGIC2 ERI3 ERICH1 ERMARD ESCO1 ESRP1 ESYT2 ETFA ETNK1 ETV6 EVC2 EVI5 EVPL EXO5 EXOC2 EXOC5 EXOC6 EXOC6B EXOSC1 EXT2 EXTL3 EYA3 EZH1 EZH2 FAF1 FAM114A2 FAM117B FAM120A FAM120B FAM135A FAM13B FAM168B FAM169A FAM193A FAM193B FAM20B FAM216A FANCB FANCL FAR2 FARP2 FARS2 FARSA FASTKD1 FAT1 FAT3 FBLIM1 FBRS FBXL13 FBXL17 FBXL2 FBXL3 FBXL4 FBXL5 FBXO11 FBXO7 FBXO9 FBXW11 FBXW4 FBXW7 FBXW8 FCGBP FCHO2 FCHSD2 FCSK FEM1C FGD4 FGD6 FGFR1 FGFR2 FGGY FHIP1A FHIT FIP1L1 FKBP3 FKBP5 FKBP8 FKBP9 FLI1 FLNB FLVCR1 FMC1-LUC7L2 FMN1 FMNL2 FNBP4 FNDC3A FNDC3B FNIP1 FNTA FOCAD FOXJ3 FOXK2 FOXN2 FOXN3 FOXO1 FOXP1 FRMD4A FRYL FTO FUNDC1 FUT8 FXR1 G3BP1 GAB1 GABPB1 GABPB2 GABRB2 GALK2 GALNT7 GALNT8 GANAB GAPVD1 GARNL3 GARRE1 GARS1 GAS7 GATAD2A GATAD2B GCC2 GCLM GCN1 GCNT1 GDAP2 GDI2 GFM2 GFPT1 GGA3 GGCX GIGYF2 GIN1 GINM1 GIT2 GKAP1 GLB1 GLCCI1 GLCE GLE1 GLG1 GLI1 GLI3 GLIS2 GLIS3 GLS GMDS GMIP GMPS GNAQ GNB1 GNB4 GNPTG GOLGA1 GOLGA4 GOLGA5 GOLIM4 GOLM1 GOLM2 GOLPH3 GON4L GOSR1 GPATCH1 GPATCH2L GPBP1 GPBP1L1 GPD1L GPN3 GPR137B GRAMD4 GRHL2 GRHPR GRK3 GRM8 GSDMB GSE1 GSK3B GSPT1 GSR GTF2F2 GTF2H3 GTF2I GTF3C1 GTF3C2 GUCY1A1 GUCY1A2 GUCY2C GUSB H2AZ2 HABP4 HACD1 HACE1 HAGH HAS2 HAT1 HAUS4 HAUS6 HBS1L HDAC9 HDGFL3 HECTD1 HECTD2 HECTD4 HELZ HERC1 HERC2 HERC4 HERPUD2 HGS HGSNAT HIBADH HIF1A HIKESHI HINFP HIPK2 HIPK3 HIVEP3 HLCS HM13 HMBOX1 HMG20A HMGCL HMGCS1 HMGCS2 HNRNPA2B1 HNRNPC HNRNPM HOMER1 HOOK3 HP1BP3 HPRT1 HPS4 HPS5 HROB HSDL2 HSPA4 HSPA9 HTR4 HTT HUWE1 HYCC1 IARS1 IBTK ICA1 ICE2 IDE IFI30 IFNGR2 IFNLR1 IFT122 IFT46 IFT81 IGF1R IGF2R IKBKB IKZF1 IL15RA IL27RA IL4R IL6ST ILF2 ILKAP ILRUN IMMP1L INAVA ING5 INO80 INPP5B INTS2 INTS4 INTS6L INTU IPO7 IPO9 IQCM IQGAP1 IQGAP2 IRAK3 ISOC1 IST1 ITCH ITFG2 ITGA1 ITGA7 ITGA8 ITGAL ITGAM ITGB3BP ITGB6 ITPA ITPKC ITPR2 ITPRID2 ITSN2 JAK1 KANK1 KANK2 KANSL1 KANSL1L KANSL2 KAT6A KAT6B KATNAL1 KATNAL2 KATNIP KCMF1 KCNN2 KCNQ1 KCTD3 KDM1A KDM1B KDM3B KDM4B KDM4C KDM5A KDM7A KDM8 KHDC4 KHDRBS1 KIAA0319L KIAA1191 KIAA1217 KIAA1671 KIAA1958 KIDINS220 KIF16B KIF20B KIF2C KIF5B KIFAP3 KITLG KLC1 KLHDC1 KLHDC10 KLHDC4 KLHL2 KLHL24 KLHL3 KLHL8 KMT2A KMT2C KMT2E KMT5B KNL1 KNTC1 KPNA5 KPNB1 KRABD5 KREMEN1 KTN1 L3MBTL4 LACTB2 LAMB1 LARGE1 LARP1B LARP4 LARP4B LATS1 LAX1 LBR LCAT LCK LCLAT1 LCOR LCORL LDLR LDLRAD3 LDLRAD4 LEMD3 LEPROTL1 LETMD1 LGALS4 LHFPL2 LIFR LIG3 LIMK1 LIMK2 LINS1 LIPH LMBR1 LMBR1L LMTK2 LNPEP LNPK LONP2 LPAR1 LPAR3 LPGAT1 LPIN1 LPP LRBA LRCH1 LRCH3 LRIG1 LRP11 LRP5 LRP6 LRPPRC LRRFIP2 LRRK1 LSM14A LSM8 LUC7L2 LUC7L3 LYN LYST LZIC MACC1 MACF1 MAD1L1 MAGED1 MAGI1 MAGI2 MAGI3 MALT1 MAML2 MAML3 MAN1A2 MAN2A1 MANBA MAP2K4 MAP2K5 MAP3K1 MAP3K13 MAP3K21 MAP3K4 MAP3K5 MAP3K9 MAP4 MAP4K3 MAP7 MAP7D1 MAPK1 MAPK6 MAPK8 MAPK9 MAPKAP1 MAPKAPK5 MARCHF6 MARCHF7 MARCHF8 MARK3 MARK4 MARVELD2 MAST3 MASTL MBD2 MBD5 MBNL1 MBOAT2 MBTD1 MCCC1 MCCC2 MCM3 MCM3AP MCM6 MCTP1 MCTP2 MCU MDM2 MDN1 ME2 MED13 MED13L MED4 MEF2A MEIS3 MESD MET METAP2 METTL25 METTL3 METTL6 METTL8 MFAP1 MFN1 MFN2 MFSD8 MGA MGAT5 MGLL MGST2 MIA2 MIB1 MID1 MID2 MIER1 MIER2 MIGA1 MIMS1 MINAR1 MINDY3 MIPOL1 MIS18BP1 MISP MITD1 MKLN1 MKRN2 MLH3 MLLT1 MLLT3 MMD MMP12 MMS19 MNAT1 MND1 MNT MOB1A MORC3 MORN2 MPND MPP1 MPV17L MPZL1 MRE11 MROH7 MRPL22 MRPL47 MRPS35 MRPS5 MRPS6 MRRF MRS2 MRTFA MSH3 MTA3 MTCH2 MTCL1 MTDH MTHFD2L MTM1 MTMR1 MTMR10 MTMR3 MTNAP1 MTO1 MTR MTRF1 MTUS1 MTX2 MVB12B MVP MYBL2 MYCBP2 MYH14 MYH9 MYO10 MYO19 MYO1E MYO1F MYO5B MYO5C MYO9A MYO9B MYOCD MYOF MYSM1 N4BP1 N4BP2L2 NAA15 NAA16 NAA25 NAA35 NAALADL2 NAB1 NAE1 NAGPA NAP1L4 NAPB NAPEPLD NAPG NARF NARS1 NAXD NBAS NBEAL1 NBR1 NCAPG NCAPG2 NCBP3 NCEH1 NCKAP1 NCOA1 NCOA2 NCOA3 NCOA4 NCOA6 NCOR1 NCOR2 NDC1 NDFIP2 NDUFA10 NDUFA13 NDUFB2 NDUFS1 NDUFS4 NEBL NECTIN3 NEDD4L NEDD9 NEIL3 NEK1 NEK4 NEK6 NEK9 NEMF NEO1 NETO2 NF1 NFAT5 NFATC2 NFATC3 NFE2L2 NFIB NFIX NFKB1 NFX1 NHLRC2 NHSL1 NIPBL NIPSNAP2 NKAP NLK NMD3 NMNAT1 NMRAL1 NMRK1 NMT1 NNT NOL10 NOLC1 NOM1 NOP14 NOP58 NOPCHAP1 NOX1 NPAS3 NPAT NPEPPS NPHP1 NPHP3 NPHP4 NPLOC4 NPM1 NPNT NPRL3 NR2C2 NR3C1 NR3C2 NR5A2 NRDC NRIP1 NRXN3 NSD1 NSD2 NSD3 NSMAF NSMCE4A NSUN2 NT5C3A NUCB1 NUCKS1 NUDC NUFIP2 NUP153 NUP205 NUP35 NUP50 NUP54 NUP98 NVL NXPE4 OAT OCRL ODR4 OGA OGDH OGG1 OMA1 OPHN1 OPTN ORC2 ORC4 ORC5 OSBPL10 OSBPL2 OSBPL9 OTUD4 OTUD7B OTULIN OXCT1 OXNAD1 P3R3URF-PIK3R3 P4HB PABPC1 PACSIN2 PAFAH1B2 PAIP2 PAK1IP1 PAK2 PALB2 PALM2AKAP2 PALS1 PALS2 PAN3 PANK2 PAPOLA PAPSS1 PARD3 PARD3B PARG PARM1 PARN PARP12 PARP4 PARP8 PASK PATJ PATL1 PAWR PCCA PCCB PCDH7 PCED1B PCLO PCM1 PCMT1 PCMTD1 PCNT PCNX1 PCNX2 PCNX4 PCSK5 PCSK6 PDCD11 PDCD4 PDCD6IP PDE3A PDE3B PDE4B PDE4D PDE7B PDE8A PDHX PDIA3 PDIA4 PDIA6 PDK1 PDLIM5 PDS5A PDS5B PDSS2 PDXDC1 PDXK PDZRN3 PEAK1 PECAM1 PER2 PEX1 PEX13 PEX6 PFDN2 PFKP PGAP1 PGAP3 PGPEP1 PGS1 PHACTR2 PHACTR4 PHAX PHC3 PHF12 PHF14 PHF2 PHF20 PHF20L1 PHF21A PHF3 PHF7 PHF8 PHIP PHKB PHLDB2 PHLDB3 PHLPP2 PHRF1 PI4KB PIAS1 PIAS2 PIBF1 PICALM PIGN PIK3C2B PIK3C3 PIK3CA PIK3CB PIK3R1 PIKFYVE PILRB PIP4K2B PIP5K1C PISD PITPNA PITPNB PITPNM2 PIWIL4 PKN1 PKN2 PLA2G4A PLCE1 PLCG2 PLCL2 PLD1 PLEKHA2 PLEKHH2 PLEKHM1 PLEKHM2 PLEKHM3 PLOD2 PLPBP PLS1 PLXNA2 PLXNC1 PMS1 PNISR PNN PNRC1 POC1B POC5 POF1B POGZ POLA1 POLB POLD1 POLD3 POLE2 POLI POLK POLL POLR2A POLR3C POLR3GL POM121 POMT1 PPA1 PPA2 PPARA PPARG PPFIA1 PPFIBP2 PPHLN1 PPIG PPIL2 PPM1B PPM1D PPP1CB PPP1R12A PPP1R12C PPP1R13B PPP1R13L PPP1R2 PPP1R21 PPP2R1B PPP2R3B PPP2R3C PPP2R5A PPP2R5C PPP3CB PPP3CC PPP4R1 PPP4R3A PPP5C PPP6R2 PPP6R3 PPWD1 PRDM2 PRDM4 PRDM5 PRELID2 PREX1 PRH1 PRIMPOL PRKACB PRKAG2 PRKAR1B PRKCA PRKCB PRKCSH PRKD3 PRKDC PRKG1 PRKRIP1 PRMT2 PRMT5 PROX1 PRPF40A PRPSAP1 PRPSAP2 PRR12 PRR14L PRR5-ARHGAP8 PRR5L PRRC2B PRRC2C PRRG1 PRSS12 PRUNE1 PRUNE2 PSD3 PSEN1 PSMA7 PSMB1 PSMB5 PSMC2 PSMD1 PSMD14 PSMD5 PSME3 PSME4 PTBP2 PTBP3 PTEN PTER PTGES3 PTGR1 PTK2 PTP4A2 PTPDC1 PTPN12 PTPN13 PTPN21 PTPN22 PTPN4 PTPRA PTPRG PTPRK PTPRM PTTG1IP PUM1 PUM2 PUS7 PWWP2A QKI QRICH2 QSER1 QTMAN R3HCC1L R3HDM1 R3HDM2 RAB11FIP1 RAB11FIP5 RAB18 RAB1A RAB21 RAB23 RAB27A RAB2A RAB3D RAB3GAP1 RAB3GAP2 RAB3IP RAB5A RAB5IF RAB6A RAB7A RABGAP1 RABGGTA RACK1 RAD18 RAD23B RAD54L2 RALBP1 RALGAPA2 RALGAPB RALY RANBP17 RANBP2 RANBP9 RAP1A RAPGEF1 RAPGEF2 RAPGEF5 RARS1 RASA1 RASA2 RASA3 RASSF3 RAVER2 RBBP8 RBFOX2 RBL1 RBL2 RBM14-RBM4 RBM23 RBM25 RBM27 RBM33 RBM39 RBM41 RBM47 RBM5 RBM6 RBMS3 RBPMS RBX1 RC3H1 RC3H2 RCAN3 RCL1 RCOR1 RDH11 RDX RELB RELCH RELL1 REPS1 REPS2 RERE REV1 REV3L REXO4 RFC1 RFWD3 RGL3 RGS10 RGS12 RHBDD1 RHBDL2 RHEB RHOBTB3 RHOF RHPN2 RIC8B RICTOR RILPL1 RIMS1 RIN2 RIPK1 RIT1 RLF RMDN2 RMDN3 RMND5A RNASEH2B RNF10 RNF111 RNF115 RNF13 RNF138 RNF145 RNF149 RNF168 RNF169 RNF19A RNF19B RNF213 RNF214 RNF216 RNF217 RNF34 RNF38 RNF4 RNGTT RO60 ROCK1 ROCK2 RPA1 RPAP2 RPE RPH3AL RPL14 RPN2 RPRD1A RPRD1B RPS5 RPS6KA3 RPS6KA5 RPS6KB1 RPS6KC1 RPSA2 RPTOR RREB1 RSBN1L RSF1 RSL1D1 RSRC1 RSRC2 RSU1 RTN4 RUFY2 RUFY3 RUNX1 RUNX1T1 RUNX2 RUSC2 RYK SAFB SAFB2 SAMD12 SAMHD1 SANBR SAP130 SAR1A SATB1 SATB2 SAV1 SBDS SBF2 SBNO1 SBNO2 SCAF11 SCAF8 SCAI SCAMP1 SCAP SCAPER SCARF1 SCCPDH SCFD1 SCLT1 SCMH1 SCYL2 SDCCAG8 SDE2 SDF4 SDK1 SEC11A SEC22A SEC23A SEC23B SEC24A SEC24B SEC31A SEC62 SEC63 SEL1L3 SELENOI SEMA3C SEMA4B SEMA4G SENP2 SENP5 SENP6 SEPSECS SEPTIN10 SEPTIN11 SEPTIN2 SEPTIN6 SEPTIN7 SEPTIN9 SERGEF SERPINB1 SERPINE2 SETBP1 SETD2 SETD3 SETD5 SETDB2 SF3B3 SFMBT1 SFMBT2 SGMS1 SGPL1 SH2B3 SH3D19 SH3GLB1 SH3PXD2A SH3RF1 SHANK2 SHF SHKBP1 SHLD2 SHOC1 SHOC2 SHPRH SHQ1 SHROOM2 SHROOM3 SHROOM4 SIAE SIK3 SIL1 SIMC1 SIN3A SIPA1L1 SIPA1L2 SIPA1L3 SIRAL2 SIRT5 SKA3 SKAP2 SKIL SKP1 SLAIN1 SLAIN2 SLC11A2 SLC12A2 SLC15A4 SLC1A4 SLC20A2 SLC22A23 SLC22A3 SLC25A16 SLC25A24 SLC25A26 SLC26A2 SLC26A3 SLC2A13 SLC30A6 SLC30A7 SLC30A9 SLC33A1 SLC35D2 SLC37A3 SLC38A1 SLC38A10 SLC38A7 SLC39A10 SLC39A5 SLC39A8 SLC41A2 SLC43A1 SLC44A4 SLC45A4 SLC4A4 SLC4A7 SLC60A2 SLC6A6 SLC7A6 SLC8A1 SLC9A1 SLC9A2 SLC9D1 SLCO4A1 SLCO5A1 SLF1 SLF2 SLFN12L SLK SLMAP SLTM SLX4IP SMAD2 SMAD4 SMAD5 SMARCA2 SMARCA5 SMARCC1 SMARCC2 SMC1A SMC3 SMC4 SMG1 SMO SMYD3 SND1 SNRK SNRNP48 SNTB2 SNX1 SNX11 SNX13 SNX25 SNX27 SNX5 SNX6 SOAT1 SOBP SOCS7 SORBS1 SOS1 SOS2 SOX13 SP100 SP140 SP2 SP3 SPAG1 SPAG16 SPAG9 SPAST SPATA13 SPATA6 SPATA7 SPATS2 SPATS2L SPECC1 SPECC1L SPEN SPG11 SPG21 SPG7 SPI1 SPICE1 SPIDR SPIN1 SPPL2A SPPL3 SRBD1 SRCAP SRFBP1 SRPK1 SRPK2 SRSF4 SSBP2 SSH2 SSR1 ST3GAL5 ST7L ST8SIA4 STAG1 STAM STAMBPL1 STARD10 STAT3 STAU2 STIL STK3 STK33 STK38 STK39 STK4 STK40 STON1-GTF2A1L STRN STRN3 STT3B STX12 STX17 STX1A STX5 STX6 STXBP3 STXBP4 STXBP5 STXBP6 SUCLG2 SUCO SUGP1 SUGT1 SUMF1 SUN1 SUPT16H SUPT20H SUPT5H SUSD1 SUV39H2 SUZ12 SVIL SWAP70 SWT1 SYMPK SYNCRIP SYNE1 SYNE2 SYNRG SYPL1 SYTL2 TAB2 TACC1 TACC2 TADA2A TAF2 TAF4 TAF4B TAF6L TAGLN2 TAMM41 TANC1 TANGO2 TANGO6 TANK TAOK3 TARS2 TARS3 TASOR TASOR2 TASP1 TAX1BP1 TBC1D1 TBC1D12 TBC1D14 TBC1D22A TBC1D23 TBC1D2B TBC1D30 TBC1D31 TBCD TBCEL TBCK TBPL1 TC2N TCEA3 TCEANC TCF12 TCF20 TCF25 TCF4 TCTN1 TDG TDRD3 TEAD1 TENT2 TENT4A TEP1 TERF2 TET1 TET2 TET3 TEX10 TEX2 TEX9 TFAP4 TFDP2 TFEC TFRC TGFB1 TGFBR2 TGFBR3 TGS1 THADA THAP4 THEMIS2 THNSL2 THSD1 THSD4 TIA1 TIAL1 TIMM23 TIMMDC1 TJP1 TJP2 TLCD4 TLDC2 TLE1 TLE4 TLK1 TLK2 TLL1 TLN2 TLR6 TM2D1 TM7SF3 TM9SF2 TM9SF3 TMBIM4 TMC5 TMCC1 TMED2 TMEM106B TMEM116 TMEM117 TMEM135 TMEM138 TMEM161B TMEM164 TMEM165 TMEM181 TMEM184B TMEM184C TMEM236 TMEM245 TMEM268 TMEM38A TMEM38B TMEM50A TMEM59 TMEM71 TMEM87A TMLHE TMOD2 TMOD3 TMPO TMPRSS2 TMTC1 TMTC2 TNFRSF10B TNFRSF11A TNFRSF21 TNIK TNKS2 TNPO1 TNPO2 TNPO3 TNRC6C TNS3 TNXB TOLLIP TOM1L1 TOP1 TOP6BL TOR1B TOX TP53BP2 TPCN1 TPM1 TPM3 TPM4 TPP2 TPST1 TPT1 TRA2B TRABD2A TRAF3 TRAF5 TRAPPC10 TRAPPC6B TRAPPC8 TRAPPC9 TRIM11 TRIM2 TRIM24 TRIM33 TRIM35 TRIM36 TRIM69 TRIO TRIP11 TRIP12 TRIT1 TRMT11 TRMT2B TRNT1 TRPC1 TRPM4 TRPM7 TRRAP TRUB1 TSEN2 TSGA10 TSHZ1 TSHZ2 TSLIG1 TSN TSPAN15 TTBK2 TTC1 TTC13 TTC28 TTC3 TTC39B TTC39C TTLL1 TTLL5 TTLL7 TUBGCP3 TUBGCP4 TUBGCP5 TULP4 TUT4 TUT7 TXNDC11 TXNDC16 TXNL4B TXNRD3 UBA2 UBA52 UBAC2 UBAP2 UBAP2L UBE2D2 UBE2G1 UBE2J1 UBE2K UBE2Q2 UBE2R2 UBE2V2 UBE3A UBE3C UBE3D UBE4B UBN2 UBP1 UBQLN1 UBR1 UBR2 UBR3 UBR4 UBR5 UBXN2A UBXN4 UBXN7 UCK2 UGGT2 UGP2 UGT8 UHRF2 UIMC1 UMAD1 UMPS UNC13B UPF2 UQCC1 UQCRC2 URI1 USO1 USP1 USP10 USP13 USP14 USP22 USP25 USP3 USP30 USP31 USP32 USP33 USP34 USP36 USP4 USP42 USP45 USP46 USP48 USP53 USP54 USP6NL USP7 USP8 USPL1 UTP18 UTP4 UTRN UXS1 VAMP3 VANGL1 VAPA VAPB VASP VCAN VDAC2 VDAC3 VIL1 VIRMA VMP1 VPS13A VPS13B VPS13C VPS13D VPS35 VPS35L VPS36 VPS37A VPS50 VPS8 VRK1 VRK2 VRK3 VWA5A VWA8 WAC WAPL WASHC3 WDFY1 WDFY3 WDPCP WDR1 WDR20 WDR26 WDR31 WDR33 WDR37 WDR41 WDR44 WDR59 WDR7 WDR83 WDR89 WIPI1 WSB1 WSCD1 WWC3 XPNPEP3 XPO1 XPO6 XPR1 XRN1 XRN2 XYLT1 YAF2 YAP1 YEATS2 YES1 YIPF4 YIPF6 YME1L1 YPEL2 YTHDF1 YTHDF2 YTHDF3 YWHAE YY1AP1 ZBTB1 ZBTB11 ZBTB16 ZBTB20 ZBTB35 ZBTB38 ZBTB40 ZBTB44 ZBTB46 ZC3H12B ZC3H12C ZC3H13 ZC3H14 ZC3H18 ZC3H6 ZC3H7A ZC3H7B ZC3HC1 ZCCHC17 ZCCHC2 ZCCHC4 ZCCHC7 ZDBF2 ZDHHC20 ZDHHC21 ZDHHC3 ZDHHC4 ZDHHC5 ZDHHC7 ZEB1 ZFAND1 ZFAND6 ZFAT ZFC3H1 ZFHX3 ZFPM2 ZFR ZFX ZFY ZFYVE1 ZFYVE16 ZFYVE26 ZFYVE27 ZGRF1 ZHX3 ZKSCAN1 ZMPSTE24 ZMYM1 ZMYM2 ZMYM4 ZMYM5 ZMYND11 ZMYND8 ZNF124 ZNF133 ZNF142 ZNF148 ZNF160 ZNF207 ZNF208 ZNF215 ZNF236 ZNF250 ZNF268 ZNF277 ZNF292 ZNF3 ZNF346 ZNF362 ZNF394 ZNF398 ZNF430 ZNF44 ZNF451 ZNF462 ZNF470 ZNF493 ZNF512 ZNF516 ZNF518A ZNF525 ZNF532 ZNF544 ZNF562 ZNF564 ZNF566 ZNF577 ZNF585B ZNF586 ZNF608 ZNF609 ZNF638 ZNF644 ZNF652 ZNF680 ZNF701 ZNF707 ZNF710 ZNF737 ZNF766 ZNF780B ZNF789 ZNF79 ZNF800 ZNF81 ZNF823 ZNF827 ZNF841 ZNF880 ZNF91 ZNFX1 ZNRF2 ZRANB1 ZSWIM5 ZSWIM6 ZUP1 ZZEF1 ZZZ3
